Paper: PMC11939207
Source: Rummagene, which extracts columns of genes from supplementary tables. Genes are given as human symbols even where the study used another organism, and not in the table's order.

Column: animals-15-00808.nxml-Table_2-Gene
Genes (7): CAT GSTA4 GSTM2 HSPA1A NOX3 SOD1 TTPA
